Paper: PMC6035206
Gene lists read by software from the paper's tables and supplementary files (Rummagene). Names were converted to human gene symbols, whatever the organism studied; row order is not kept.

Column: 41416_2018_125_MOESM13_ESM.xls-GO_Enrichr-Unnamed_9
Genes (22): ACHE, AGRN, AURKB, AXIN1, C8G, DRD4, EIF4G1, FUT7, GP1BA, HAP1, HIC1, HMGA1, HNF1A, ING4, NTRK1, PLAT, POLD4, RHOT2, STX10, TAPBP, TNF, UBA52
